Paper: PMC10023659 (part 4 of 8)
Source: Rummagene, which extracts columns of genes from supplementary tables. Genes are given as human symbols even where the study used another organism, and not in the table's order.

Column: 41398_2023_2392_MOESM2_ESM.xlsx-SCZ_Pos_mixed-Differential_gene_expression_statistics_limma
Caption: the SCZ expression signature calculated based on the larger PsychENCODE dataset [2] (Supplementary Fig. **S1**)  Supplementary Table S1
Genes (2037): A4GALT, AAMP, ABCA3, ABCA6, ABCC12, ABCD1, ABCD4, ABHD3, ABI1, ABI3BP, ABR, ACAD11, ACADL, ACAP3, ACKR2, ACKR3, ACO1, ACOT9, ACP2, ACSL3, ACTN4, ACTR1A, ACTR5, ACTRT3, ADAM11, ADAMTS2, ADCY10, ADCY5, ADCYAP1R1, ADGRA1, ADGRB1, ADGRB2, ADGRL1, ADH5, ADIRF, ADO, ADRA1D, ADRB2, ADTRP, AEBP1, AFF1, AGAP1, AGAP2, AGPAT2, AGPAT3, AHCTF1, AHNAK, AHNAK2, AHSA1, AIFM2, AJM1, AKAP8L, AKIRIN1, AKIRIN2, ALDH1A1, ALDH1A2, ALDH1L2, ALDH3A2, ALG13, ALG3, ALKBH1, AMBRA1, ANAPC11, ANAPC16, ANGPT1, ANK3, ANKAR, ANKDD1B, ANKEF1, ANKRD11, ANKRD42, ANKRD45, ANKRD52, ANKRD55, ANO10, ANO6, ANO8, ANOS1, ANTXR2, ANXA1, ANXA2, ANXA3, AOX1, AP1B1, AP2A1, AP3D1, AP4B1, AP5B1, AP5S1, APAF1, APBB1, APC2, APLF, APTX, AQP9, AREL1, ARF4, ARFGEF3, ARHGAP1, ARHGAP18, ARHGAP21, ARHGAP28, ARHGAP36, ARHGDIA, ARHGEF11, ARHGEF2, ARHGEF28, ARHGEF4, ARHGEF7, ARID1A, ARID5A, ARK2C, ARL4A, ARL8A, ARMC3, ARMCX6, ARRB1, ARRDC3, ARSK, ASAH2, ASAP1, ASAP2, ASIC1, ASNS, ASTN2, ATAD2, ATAD5, ATCAY, ATG13, ATG2A, ATG4D, ATG9A, ATMIN, ATOH7, ATP10D, ATP13A1, ATP13A2, ATP2B2, ATP2C1, ATP5IF1, ATP5PO, ATP6V0D1, ATP9B, ATXN1, ATXN7L2, AZI2, B3GALNT1, B3GALT6, B3GAT1, B3GNT7, B4GALNT1, B4GALNT4, B4GALT2, BACE2, BACH1, BAG2, BAG3, BAHCC1, BANP, BCAS3, BCKDK, BCL11A, BCL2L11, BCR, BDNF, BEND7, BET1, BFAR, BHLHE22, BIRC3, BLACAT1, BLMH, BLTP2, BLVRA, BLVRB, BMP4, BMP6, BNC2, BOD1, BOD1L1, BOP1, BRD3, BRD3OS, BRD4, BRD9, BRF2, BRINP2, BRPF3, BRSK1, BRSK2, BSN, BSPRY, BST2, BTBD7, BTG1, BTN2A2, BTN3A1, BTN3A3, C11orf24, C12orf75, C17orf67, C19orf44, C1QTNF2, C1orf159, C2CD2, C2CD3, C4orf50, C7, C8orf88, CA3, CA8, CABLES2, CABP7, CACHD1, CACNA1A, CACNA1F, CACNA1G, CACNA1I, CACNB1, CACNG2, CACNG4, CACYBP, CALB2, CALCRL, CAMK2B, CAMLG, CAMSAP1, CAMSAP3, CAMTA2, CANT1, CANX, CAPG, CASKIN1, CASP1, CASP4, CASP7, CASQ1, CASTOR2, CATSPER2, CBARP, CBLB, CBX4, CCAR2, CCDC117, CCDC121, CCDC171, CCDC175, CCDC184, CCDC28A, CCDC59, CCDC69, CCDC71, CCDC71L, CCDC81, CCDC9B, CCN1, CCNYL1, CCT2, CCT3, CCT4, CCT5, CCT6A, CCT8, CD14, CD163, CD40, CD58, CD59, CD63, CDC14A, CDC16, CDC42BPB, CDC42EP3, CDH5, CDH6, CDK16, CDK2, CDK5R2, CDKL1, CDKL4, CDKN1A, CDKN2AIP, CDO1, CEBPD, CEBPG, CELF4, CELSR2, CEMIP, CENPB, CENPF, CEP170B, CEP68, CEP83, CERKL, CES3, CFAP43, CFAP47, CFAP54, CFAP90, CFH, CGAS, CHAF1A, CHAMP1, CHERP, CHORDC1, CHPF2, CHRDL1, CHRNA7, CHST11, CHST8, CIC, CINP, CIZ1, CKMT1B, CLEC14A, CLEC16A, CLEC2B, CLEC4G, CLGN, CLIC2, CLIP2, CLIP3, CLK1, CLTCL1, CLU, CLUH, CMBL, CMIP, CMTM3, CNGA3, CNN2, CNOT6, CNTLN, CNTN5, CNTNAP1, COCH, COG1, COG5, COL10A1, COL14A1, COL1A1, COL1A2, COL20A1, COL21A1, COL24A1, COL3A1, COL4A1, COL4A2, COL6A2, COL6A3, COL8A2, COL9A1, COMTD1, COPRS, COPS4, COPS5, CORO1A, CORO2A, CORO2B, COX14, COX15, COX17, COX4I1, COX7A2L, COX7C, CPLX1, CPLX2, CPNE5, CPNE8, CPT1C, CRABP1, CRABP2, CREB3L4, CREBBP, CREBL2, CRLF3, CRYZ, CSKMT, CSNK1E, CSNK1G2, CSRP2, CTBP2, CTDP1, CTH, CTNNBIP1, CTNNBL1, CTNND2, CTSK, CTSZ, CTTNBP2, CTU2, CTXN2, CWC15, CX3CL1, CXCR4, CXXC5, CYB561D2, CYGB, CYP1B1, CYP26B1, CYP39A1, DAAM1, DAB1, DAB2, DACH2, DAGLA, DAPK3, DBNDD1, DCAF1, DCAF12, DCAF8, DCDC1, DCLK1, DCLK3, DCN, DCP2, DCPH1, DCT, DCTN1, DCTN3, DCXR, DDHD1, DDIT3, DDIT4L, DDR2, DEDD2, DENND2B, DENND2D, DENND4B, DERL1, DESI1, DGKZ, DHRS3, DHRS7, DHX30, DHX37, DIP2A, DIP2C, DIRAS1, DIRAS2, DKK3, DLGAP3, DLGAP4, DMKN, DMWD, DNAH14, DNAH9, DNAI7, DNAJA4, DNAJB1, DNAJB5, DNAJB6, DNAJC11, DNAJC12, DNAJC30, DNASE2, DNMBP, DNMT1, DNPH1, DOCK4, DOCK6, DOP1B, DPCD, DPH5, DPP3, DPP4, DPYSL5, DRAM1, DRC5, DRD5, DSCAM, DSE, DSG2, DSP, DSTN, DTNBP1, DUSP12, DUSP4, DUSP6, DUSP7, DYM, DYNC2I1, DYNLL1, DZIP1, DZIP1L, E2F1, E2F3, E2F6, E4F1, EAPP, EBPL, ECE2, ECHDC3, ECM1, ECM2, EDC4, EDRF1, EEF1A1, EFCAB13, EFCAB5, EFHD2, EFL1, EFNB1, EGR1, EGR2, EGR3, EGR4, EIF2B5, EIF2S3, EIF3E, EIF3F, EIF3H, EIF3L, EIF3M, EIF4B, EIF4G1, ELAVL3, ELMO1, EMC4, EMILIN2, EML5, EMP1, EMP3, ENGASE, ENPP3, EOLA1, EOLA2, EP300, EP400, EPB41, EPB41L1, EPB41L5, EPC2, EPHA2, EPHA6, EPHB2, EPM2A, ERBB4, ERC2, ERCC6, ERCC6L2, ERGIC3, ERICH5, ERP29, ERVMER34-1, ESR2, ESYT3, ETS2, ETV1, ETV5, EVC2, EVI5L, EVL, EXOC7, EXOSC2, EXTL1, EXTL3, EYA1, EYS, F11R, F13A1, F2R, FABP7, FAF2, FAH, FAM114A2, FAM117A, FAM117B, FAM131B, FAM161A, FAM168A, FAM171A1, FAM171A2, FAM185A, FAM20A, FAM219A, FAM227A, FAM43B, FAM89A, FAM91A1, FANCA, FANK1, FASN, FASTK, FBLN5, FBXL13, FBXO17, FBXO41, FBXW5, FBXW9, FCGBP, FCGR2A, FEM1A, FEN1, FERMT3, FGD4, FHIP1B, FHIP2B, FHIT, FHL1, FJX1, FKBP14, FKBP4, FKBP7, FLII, FLNA, FLRT1, FLYWCH2, FMC1, FMNL1, FMOD, FN1, FNDC3B, FOXC1, FOXJ2, FOXK2, FRK, FRS3, FRZB, FSCN1, FSTL1, FSTL4, FTSJ3, FURIN, FXR1, FXYD5, FYB2, FZR1, G2E3, GABARAPL2, GABBR2, GABRE, GABRG3, GALM, GALNT17, GALNT9, GALR1, GAN, GAS1, GBF1, GBP2, GCHFR, GCNT2, GDAP1L1, GDF9, GDI2, GDPD5, GEM, GEN1, GGA1, GIT1, GJB2, GKAP1, GLB1L2, GLCE, GLIS3, GLRX, GLYCTK, GMEB1, GMEB2, GMFG, GMPR, GNA11, GNAZ, GNG12, GNG5, GNG7, GNPDA1, GOLGA3, GOLM1, GOLPH3L, GPBP1, GPC1, GPC4, GPC6, GPHRA, GPN1, GPR137C, GPR160, GPR17, GPR19, GPR3, GPR4, GPR6, GPR83, GPS1, GPSM1, GRAMD2A, GRID1, GRIK3, GRK2, GRPEL2, GSE1, GSK3A, GSTM3, GTF2A2, GTF2E2, GTF3C1, GTF3C2, GTF3C3, GYG1, GYPC, H2AC25, H2AC8, H2AJ, H2AZ1, H2BC15, H2BC26, H2BC6, H3C10, H4C16, H4C2, H4C3, H4C4, H4C5, H4C8, HACD4, HACL2, HAX1, HBB, HCFC1, HCN2, HDAC5, HEATR3, HEBP2, HECTD4, HELLS, HERC4, HES4, HEXB, HGS, HIBCH, HID1, HIKESHI, HIVEP1, HIVEP2, HMGB2, HMGN1, HMGN2, HMGN4, HMGXB3, HMGXB4, HMOX1, HNF4A, HNRNPA1, HNRNPA2B1, HOGA1, HOMER1, HPGD, HPN, HPS3, HPS6, HPSE, HPSE2, HR, HS3ST2, HS3ST3A1, HS3ST5, HSD17B11, HSPA4L, HSPB1, HSPBP1, HSPD1, HSPE1, HSPH1, HTR1A, HTR1B, HUWE1, IBA57, ICAM1, ICAM2, ICE1, ICMT, ID2, IDH1, IFITM1, IFT46, IFT54, IGFBP4, IGFL4, IGSF21, IL13RA2, IL17RB, IL1R1, ILF3, IMMP2L, IMP3, IMPG1, INCA1, INF2, ING4, INIP, INPP4B, INSYN1, INTS1, INTS12, INTU, IP6K2, IPO13, IQCH, IQGAP2, IQSEC1, IQSEC2, IQSEC3, IQUB, IRAK2, IRGQ, ITGA2B, ITGA4, ITGBL1, ITPK1, ITPR3, ITPRIPL1, ITPRIPL2, JADE1, JADE2, JMJD4, JMJD6, JMY, JOSD1, JTB, JUN, KANK2, KANSL1L, KATNA1, KATNAL2, KATNB1, KAZN, KCNA1, KCNA3, KCNB1, KCNC3, KCNE4, KCNF1, KCNH2, KCNIP3, KCNK1, KCNT1, KCTD6, KDM1A, KDM2B, KDM5A, KDM5C, KDR, KIAA0513, KIF11, KIF1A, KIF7, KIF9, KIRREL1, KITLG, KLF13, KLF5, KLF6, KLF9, KLHL13, KLHL15, KLK7, KLRD1, KLRG1, KMT2B, KMT2D, KNDC1, KPNA5, KRABD4, L3MBTL3, LAMP5, LAMTOR4, LAMTOR5, LANCL3, LAPTM4A, LARGE1, LARP1, LARP4, LASP1, LATS2, LBH, LCP1, LCP2, LDAF1, LDLRAD4, LEPR, LIAS, LIAT1, LIMK1, LIN37, LIN9, LINGO1, LMAN2L, LMF1, LMNB2, LMTK1, LMTK3, LNP1, LONRF3, LOX, LOXHD1, LPIN1, LRFN3, LRFN4, LRIF1, LRP8, LRRC14, LRRC4, LRRC41, LRRC4B, LRRN2, LRRTM2, LSM6, LTA4H, LTBP1, LTBP2, LYNX1, LYPD5, LYSMD3, LYVE1, LZTS1, MACROD1, MACROD2, MAF, MAFG, MAFK, MAGED2, MALSU1, MAMDC2, MAN2A2, MAOA, MAP10, MAP1A, MAP2K7, MAP3K20, MAP3K9, MAP4K2, MAP7D1, MAP7D3, MAPK12, MAPK13, MAPK8IP1, MAPK8IP3, MAPKAPK5, MARCHF4, MARK2, MAST2, MAST3, MATCAP2, MBD4, MC1R, MC4R, MCL1, MCM3AP, MCM4, MCM6, MCOLN1, MCU, MCUR1, MDGA1, MDK, MED18, MED24, MED26, MED30, MED6, MED9, MEF2D, MEGF8, MEIS3, METTL23, METTL5, MEX3A, MFAP1, MFAP3, MFAP4, MFN2, MFSD1, MFSD12, MFSD6, MGAT4B, MGLL, MGRN1, MGST1, MGST2, MICAL2, MIER3, MINDY3, MINK1, MINPP1, MIPOL1, MISP3, MKNK2, MLKL, MMP24OS, MMUT, MOB3B, MOB3C, MOCS2, MOSPD3, MPI, MPP2, MPP3, MPRIP, MR1, MRC1, MRFAP1, MROH1, MRPL18, MRPL33, MRPL45, MRPL46, MRPL51, MRPS21, MRPS6, MS4A6A, MS4A7, MSANTD3, MSN, MSRB2, MSX1, MTA1, MTERF1, MTERF2, MTHFD2, MTHFSD, MTLN, MTMR11, MTOR, MTPAP, MTREX, MTX1, MXRA8, MYBBP1A, MYC, MYCBP, MYCBPAP, MYDGF, MYL12A, MYO18A, MYOF, MZF1, N4BP2, NAA16, NAA35, NAA38, NAA60, NAA80, NABP1, NACA, NACAD, NACC1, NANOS1, NAV1, NAV3, NBAS, NBDY, NBPF14, NCLN, NCOR2, NDRG4, NDST1, NDST4, NDUFAF2, NDUFV3, NECAP2, NECTIN1, NECTIN2, NEIL2, NEU4, NEURL4, NEUROD6, NEXN, NF1, NFIC, NFIL3, NFKBIZ, NFRKB, NFU1, NGEF, NHP2, NHS, NHSL2, NIBAN1, NID1, NIPA1, NLGN2, NLGN3, NOL4L, NOL6, NOL7, NOL9, NONO, NOP58, NOS2, NOS3, NOTCH2NLC, NPHP1, NPIPB12, NPLOC4, NPM1, NPTX2, NPTXR, NR2F2, NR3C2, NR4A2, NR4A3, NREP, NRXN2, NSA2, NTAQ1, NTHL1, NUAK1, NUCB1, NUDC, NUDT11, NUDT9, NUP214, NUPR1, NUPR2, NXPH3, NXT1, NYAP1, NYNRIN, OCEL1, ODAD2, ODAD3, ODAD4, ODC1, OFD1, OGDH, OGN, OLFM1, OLFML2A, OMD, OPA3, OPHN1, OR2L13, OS9, OSBP2, OSBPL5, OSER1, OTUD4, OTUD7A, OTULIN, OTULINL, OVOL2, OXSM, P3H4, P4HA1, P4HA2, PACS1, PACS2, PACSIN1, PACSIN2, PAFAH1B3, PAH, PAICS, PALM3, PALS2, PANX2, PAQR4, PARD3, PARD6A, PARG, PARK7, PARVG, PAX7, PCBD1, PCBP2, PCCA, PCDH11Y, PCDH17, PCDH18, PCDHAC2, PCDHB16, PCDHB3, PCDHGA2, PCK2, PCNT, PCNX3, PCOLCE, PCSK1, PCSK7, PCYOX1L, PDE2A, PDE4A, PDE5A, PDGFD, PDLIM1, PDLIM7, PDP2, PDRG1, PEDS1, PEG10, PER2, PERP, PES1, PEX5L, PFDN5, PGBD5, PGP, PGRMC2, PHACTR1, PHACTR2, PHACTR3, PHC2, PHETA1, PHF24, PHPT1, PI4K2A, PI4KA, PIGO, PIK3CD, PIM1, PIM3, PIP5K1C, PITPNM3, PIWIL4, PKD2L1, PKIA, PKIB, PKMYT1, PKP2, PLA2G5, PLA2R1, PLAAT1, PLAUR, PLCD4, PLD6, PLEC, PLEKHF2, PLGLB1, PLIN2, PLK5, PLP2, PLPP5, PLPP6, PLXDC1, PLXNA1, PLXNA2, PLXNA3, PM20D2, PMM1, PMPCB, PMVK, PNLDC1, PNP, PNPLA2, PNPLA6, PNRC2, PODN, PODXL, POFUT2, POGLUT3, POLB, POLDIP2, POLR1D, POLR1E, POLR2A, POLR2H, POLR3E, POM121, POM121C, POMGNT2, POP4, POU6F2, PPAN, PPARD, PPARG, PPAT, PPIC, PPID, PPIL1, PPIL2, PPIL4, PPIL6, PPM1J, PPM1K, PPP1R13L, PPP1R16B, PPP1R37, PPP1R3B, PPP1R3D, PPP2R2C, PPP2R5B, PPP4C, PPP6R1, PRAG1, PRDM2, PRDM6, PRDX1, PRELP, PRKAB2, PRKD2, PRKG1, PRMT3, PROB1, PRORP, PROS1, PRPF8, PRR13, PRR14L, PRR36, PRR7, PRRC2C, PRSS23, PRSS35, PRTG, PRX, PSAP, PSMD10, PSMD11, PSME3, PTGER4, PTGFR, PTGR2, PTPN11, PTPN13, PTPN23, PTPRD, PTPRE, PTPRF, PTPRS, PTTG1, PUS3, PVR, PXDC1, PXN, PYGL, QPCT, QPRT, R3HCC1L, R3HDM2, RAB11FIP1, RAB11FIP4, RAB15, RAB24, RAB27A, RAB32, RAB36, RAB37, RAB39A, RAB3IL1, RAB40C, RAB7B, RABGGTB, RABL6, RACK1, RADX, RAE1, RAI1, RALGPS2, RAMP3, RANBP17, RAP1GAP, RAP1GAP2, RAPGEF1, RAPGEF5, RARA, RASA2, RASGRF1, RASSF5, RB1CC1, RBBP7, RBBP9, RBFOX3, RBKS, RBM14-RBM4, RBM15B, RBM20, RBM28, RBM43, RBMS3, RBMX2, RBP4, RBPMS, RBPMS2, RCCD1, RCL1, RCN3, RECQL4, RELB, RETREG3, REXO1, RFLNB, RFTN1, RGMA, RGP1, RGS17, RGS2, RGS22, RHOBTB1, RHOBTB2, RHOC, RILP, RIMS1, RINL, RIOK2, RIOX2, RIPOR1, RIT1, RLIG1, RMND1, RNASEL, RNF112, RNF113A, RNF123, RNF126, RNF157, RNF166, RNF169, RNF2, RNF215, RNF26, RNF40, RNF7, RNGTT, RNPEPL1, RNPS1, ROR2, RPA1, RPA2, RPA3, RPH3A, RPL10A, RPL13A, RPL14, RPL15, RPL18, RPL22, RPL23, RPL24, RPL27A, RPL3, RPL31, RPL35A, RPL36, RPL39L, RPL4, RPL5, RPL6, RPL7, RPL8, RPP40, RPS14, RPS15, RPS15A, RPS25, RPS29, RPS3, RPS3A, RPS4X, RPS6, RPS6KA5, RPS6KB1, RPS6KL1, RPS7, RPS8, RPTOR, RRAGD, RREB1, RRP1B, RSBN1L, RSL24D1, RSPO2, RSRC2, RTCB, RTKN2, RTN4RL2, RUBCNL, RUFY2, RUSC2, RWDD2B, RYK, S100A10, S100A11, S100A6, SAMD1, SAMD4B, SAMTOR, SAP130, SAPCD2, SASS6, SATB1, SBF1, SBK1, SCAF1, SCARA5, SCN9A, SCRT1, SCYL2, SCYL3, SDC1, SDC2, SDCBP, SDF2, SDHAF2, SDK2, SDSL, SEC14L6, SEC16A, SEC22B, SEC23IP, SEC61B, SECISBP2, SELENOM, SEM1, SEMA3F, SEMA7A, SENP1, SENP8, SERP1, SERPING1, SERPINH1, SESN2, SETBP1, SETD1A, SEZ6, SEZ6L2, SF3B3, SFXN1, SGCD, SGMS2, SH3BGRL, SH3BP1, SH3GL1, SHANK1, SHANK2, SHH, SHISA6, SHISA7, SHPK, SHQ1, SIK2, SIK3, SIRPA, SIX4, SKAP2, SKIDA1, SLBP, SLC12A6, SLC16A10, SLC16A4, SLC16A9, SLC17A6, SLC19A1, SLC1A4, SLC1A5, SLC22A23, SLC22A3, SLC23A2, SLC24A2, SLC25A1, SLC25A22, SLC25A30, SLC25A38, SLC25A45, SLC25A51, SLC26A11, SLC26A2, SLC27A2, SLC27A4, SLC2A12, SLC2A4RG, SLC35B2, SLC35C1, SLC35E3, SLC35F2, SLC35F6, SLC36A1, SLC37A4, SLC39A3, SLC3A2, SLC43A1, SLC44A3, SLC45A1, SLC47A1, SLC4A7, SLC4A8, SLC50A1, SLC5A3, SLC6A17, SLC6A20, SLC7A11, SLC7A8, SLC8A2, SLC9A1, SLC9A2, SLCO5A1, SLFN11, SLIT2, SLX4, SLX4IP, SMAD1, SMARCA1, SMARCA4, SMCO4, SMG1, SMIM17, SMIM20, SMNDC1, SMPD3, SMPDL3A, SMURF1, SNAPC4, SNCAIP, SNPH, SNRNP48, SNRPA, SNRPD2, SNX19, SNX2, SNX25, SNX27, SNX31, SNX7, SOAT1, SOCS3, SOCS5, SOCS7, SOD1, SOD3, SOHLH1, SORL1, SOSTDC1, SP2, SP8, SPARC, SPATA17, SPATA22, SPATA2L, SPATA31H1, SPATA6L, SPEF2, SPG21, SPIN2B, SPINT2, SPMIP4, SPNS2, SPOP, SPR, SPRED2, SPRED3, SPRING1, SPRN, SPRY1, SPRY4, SPSB2, SPTBN1, SPTBN2, SPTLC3, SQOR, SRCAP, SRCIN1, SRD5A3, SREBF2, SRF, SRGAP1, SRPRB, SRRM2, SSBP4, SSNA1, SSR2, SSR4, ST13, ST3GAL2, ST8SIA5, STAB1, STAP2, STARD3NL, STAT4, STEAP1, STEEP1, STIL, STIP1, STK17A, STK38, STON2, STRADA, STRN4, STUM, STX1A, STX1B, STX8, STYK1, SUCLG1, SULF2, SULT1A2, SUPT20H, SVIL, SWT1, SYDE2, SYNDIG1, SYNE2, SYNGAP1, SYNGR1, SYNJ2, SYNM, SYNPO, SYNPR, SYT10, SYT12, SYT7, SYTL5, SYVN1, SZT2, TAB2, TAC3, TACC2, TACR3, TAF1A, TAF5L, TAFA2, TAGLN, TAGLN2, TAMALIN, TAOK2, TARBP1, TARS1, TATDN2, TBC1D10B, TBC1D13, TBC1D25, TBC1D2B, TBCA, TBR1, TBX18, TCEA3, TCEAL9, TCF7L1, TCOF1, TCP1, TCTA, TCTN1, TDG, TDRP, TEAD3, TEC, TECTA, TENM4, TENT5A, TENT5C, TESK1, TGFBI, TGFBR3, TGFBRAP1, TGIF1, TGM2, THAP2, THBD, THBS1, THSD4, THSD7B, THYN1, TIMM8A, TIMP1, TIMP2, TIMP3, TINCR, TIRAP, TLCD3A, TLCD4, TLN2, TM4SF1, TMED5, TMEM100, TMEM101, TMEM106A, TMEM106C, TMEM120A, TMEM121B, TMEM129, TMEM151A, TMEM151B, TMEM167B, TMEM182, TMEM192, TMEM196, TMEM201, TMEM203, TMEM216, TMEM223, TMEM242, TMEM243, TMEM245, TMEM250, TMEM263, TMEM271, TMEM35A, TMEM38A, TMEM47, TMEM51, TMEM60, TMEM63B, TMEM74, TMEM74B, TMEM79, TMEM8B, TMEM9, TMEM97, TMLHE, TMOD3, TMPO, TNFAIP1, TNFRSF10B, TNFRSF11B, TNFRSF1A, TNFSF13B, TNIP2, TNPO3, TOM1L2, TOMM40, TOPBP1, TP53BP2, TPM1, TPPP, TRABD2A, TRADD, TRAF3, TRAF6, TRAK2, TRAPPC10, TRAPPC9, TRIB2, TRIM25, TRIM28, TRIM4, TRIM5, TRIM58, TRIM67, TRIM9, TRIP10, TRIQK, TRMT112, TRMT61A, TRMT9B, TRPC4, TRPM2, TRPM4, TRRAP, TSC2, TSHZ3, TSPAN33, TSPAN4, TSPAN6, TSPOAP1, TSTD1, TTBK1, TTC23, TTC28, TTC6, TTI2, TTLL11, TTLL6, TTPAL, TTYH3, TUBB6, TUFT1, TULP3, TYRO3, TYW1, TYW3, UBAP2L, UBC, UBE2D3, UBE2D4, UBE2H, UBE2L6, UBE2Q2, UBE4B, UBL4A, UBR2, UBR4, UBTF, UBXN1, UBXN6, UCK2, ULK3, UNC13A, UNC5A, UNC79, UPRT, UQCC4, UQCC5, URB2, USB1, USE1, USF2, USP19, USP32, USP35, USP39, USP45, USP9Y, UTP15, VAC14, VAMP5, VASH1, VASH2, VASP, VCL, VGF, VGLL3, VIM, VIPAS39, VIPR2, VPS11, VPS18, VPS26C, VPS37D, VPS4B, VPS53, VPS9D1, VSIG4, VSTM2A, VWA5B2, WASHC5, WDR18, WDR81, WDR89, WDTC1, WEE1, WIPI2, WNK2, WNT2, WNT4, WNT9A, WSB2, WWC2, XKR9, XPO1, XPO6, XRCC1, XRCC2, XRCC6, XYLT1, YBX3, YLPM1, YPEL5, YY1, ZBED8, ZBED8L, ZBTB11, ZBTB22, ZBTB4, ZBTB45, ZBTB47, ZBTB7A, ZBTB8B, ZC3H3, ZC3H7A, ZC3HAV1, ZCCHC18, ZDHHC14, ZDHHC15, ZDHHC5, ZDHHC6, ZER1, ZFAND2A, ZFAND4, ZFAND6, ZFP36, ZFP64, ZFP82, ZGRF1, ZIC1, ZIC2, ZIC4, ZKSCAN1, ZMAT5, ZMIZ1, ZMYND12, ZNF136, ZNF142, ZNF227, ZNF236, ZNF26, ZNF277, ZNF30, ZNF318, ZNF32, ZNF324B, ZNF335, ZNF346, ZNF354A, ZNF367, ZNF395, ZNF407, ZNF420, ZNF433, ZNF438, ZNF44, ZNF441, ZNF442, ZNF468, ZNF473, ZNF500, ZNF512, ZNF512B, ZNF513, ZNF516, ZNF521, ZNF528, ZNF554, ZNF563, ZNF576, ZNF581, ZNF587, ZNF592, ZNF596, ZNF600, ZNF624, ZNF627, ZNF628, ZNF629, ZNF641, ZNF668, ZNF700, ZNF701, ZNF709, ZNF71, ZNF713, ZNF746, ZNF777, ZNF780A, ZNF799, ZNF804B, ZNF814, ZNF831, ZNF835, ZNF865, ZNF879, ZNF888, ZNHIT1, ZNRD2, ZNRF1, ZSCAN5A, ZSWIM4, ZSWIM8, ZZEF1
